Paper: PMC13761555
Gene lists read by software from the paper's tables and supplementary files (Rummagene). Names were converted to human gene symbols, whatever the organism studied; row order is not kept.

Column: v1.xml-Table_1-Genotype
Genes (6): BRI3, HMX1, CD1D, C3, BAG6, SLC25A5
